Paper: PMC7938546
Gene lists read by software from the paper's tables and supplementary files (Rummagene). Names were converted to human gene symbols, whatever the organism studied; row order is not kept.

Column: 12979_2021_223_MOESM9_ESM.csv--row; 12979_2021_223_MOESM9_ESM.csv--symbol
Caption: expression in Kenyan adult vs. US adult monocytes, adj. p < 0.05 (Additional file **9**)  Additional file 9. DESeq2_Kenyan_adult_vs_US_adult.csv
Genes (121): ACKR3 ADA BCL6 C1QB C1QC C3AR1 C5AR1 CASP8 CAV1 CBLB CCL2 CCL20 CCL3 CCL4 CCL7 CCR1 CCR2 CCRL2 CD19 CD1D CD2 CD28 CD3D CD3E CD3G CD4 CD40 CD5 CD7 CD80 CD8A CDKN1A CEBPB CFP CHUK CMKLR1 CSF1 CSF2RA CSF3R CTLA4 CXCL2 CXCL3 CXCL8 CXCR2 CXCR4 CXCR5 DGKZ EGR2 EGR3 EOMES F3 FLT3LG FOSL1 GATA3 GFI1 GZMA ICAM1 ICOS IFI27 IFITM1 IFITM3 IFNG IGSF6 IL17RA IL17RB IL1A IL1B IL27RA IL2RB IL6 IL6R INHBA IRAK2 IRF5 ISG20 ITCH ITGB2 LAG3 LCK LRP1 LY86 MAP3K1 MPO MS4A1 NCK1 NFKBIA NLRP3 NMI NOD2 NOTCH1 NR4A1 NR4A3 PELI1 PPARA PRF1 PRKCZ PTGS2 REL RIGI RIPK2 RORA S1PR1 SELL SOCS1 SPP1 STAT3 STAT4 STING1 TAP2 TBX21 TICAM2 TLR5 TNF TNFRSF1A TNFRSF9 TNFSF12 TNFSF13B TYK2 VCAM1 VEGFA ZBTB7B

Column: 12979_2021_223_MOESM5_ESM.csv--row; 12979_2021_223_MOESM5_ESM.csv--symbol
Caption: (aged 28–33 years) using a targeted digital RNA sequencing panel, which measured expression of **5**  Additional file 5. DESeq2_Kenyan_child_vs_Kenyan_adult.csv
Genes (177): ADAR BCL2 BCL6 BST2 BTK CASP1 CASP8 CCL2 CCL20 CCL22 CCL23 CCL24 CCL3 CCL4 CCL7 CCR2 CCR5 CCRL2 CD2 CD274 CD276 CD36 CD3D CD3E CD3G CD40LG CD47 CD74 CD80 CD86 CD8A CDC42 CDKN1A CDKN1B CEBPB CKLF CLEC4C CLEC7A CMKLR1 CRLF2 CSF1 CSF2 CSF3 CSF3R CXCL1 CXCL14 CXCL16 CXCL2 CXCL3 CXCL6 CXCL8 CXCR2 DPP4 EGF EIF2AK2 EOMES ERBB2 F3 FADD FBRSL1 FCGR3B FOS FOSL1 GBP1 GZMA GZMB HAVCR2 HDAC9 HIF1A HMGB1 ICAM1 IDO1 IGSF6 IL10 IL10RA IL10RB IL1A IL1B IL1R1 IL1R2 IL1RAP IL1RN IL23A IL4R IL6 IL6R IL7R INHBA IRAK1 IRAK2 IRAK4 IRF1 IRF2 IRF3 IRF5 IRF9 ITCH ITGB2 JUN KLF2 KLF4 LAT LCK LEPR LIF LRP1 LTB LY96 MAF MAP2K3 MAP3K1 MAP3K7 MAPK1 MET METTL26 MICB MMP9 MX1 NCK1 NFATC1 NFKB1 NFKB2 NFKBIA NLRP3 NMI NOTCH1 NR4A1 NR4A3 OAS1 PDCD1 PELI1 PML POU2F2 PPARG PPBP PPIE PRF1 PRKRA PTGDR2 PTGER2 PTPRC RAC1 REL RELA RELB RIPK2 RUNX1 S1PR1 SERPINE1 SIGIRR SLC11A1 SOCS1 SOCS5 SPP1 STING1 TAPBP TGFB1 THAP3 THBS1 TICAM1 TICAM2 TIMP1 TLR1 TLR10 TLR5 TNFRSF4 TNFRSF9 TNFSF13 TNFSF13B TNFSF14 TP53 TP53INP1 TRAF3 TYMP UTS2 VEGFA ZBTB22
